Paper: PMC7934504
Source: Rummagene, which extracts columns of genes from supplementary tables. Genes are given as human symbols even where the study used another organism, and not in the table's order.

Column: 12860_2021_352_MOESM9_ESM.xlsx-Feuil1-Supplementary_Table_S2
Caption: As a means to identify the pathway(s) that benefits from STAU**2**  Additional file 9: Table S2. List of STAU2 interactors with an interaction probability score of 0.7 or better as calculated with the SAINT and CRAPome softwares
Genes (322): ABCE1, ACLY, ACOT7, ACOT9, ACSL3, ACSL4, ACTN1, ACTR3, ADAR, AGO2, AGO3, AIMP2, ALDH18A1, ANXA7, AP2A2, AP2M1, AP3M1, APEX1, ARCN1, ARF6, ARL8B, ASCC3, ATAD3A, ATP1A1, ATP2A2, ATP5F1B, ATP5F1C, ATXN2, BICD2, BRIX1, CAD, CALR, CAMK2D, CAND1, CAP1, CAPN2, CAPZA1, CAPZA2, CAPZB, CCAR1, CCT3, CCT4, CCT5, CCT6A, CCT7, CDK1, CELF1, CFL1, CLIC4, CLTC, CNN3, CNOT1, COLGALT1, COPA, COPB1, COPB2, COPG1, CSE1L, CTSD, CYFIP1, DARS1, DDOST, DDX1, DDX17, DDX18, DDX24, DDX27, DDX3X, DDX6, DHCR7, DHX29, DHX30, DNAJA1, DNAJB1, DNM1L, DNMBP, DPM1, DPYSL2, DPYSL3, DRG1, DYNC1H1, DYNC1LI2, DYNLL1, DYSF, EIF2AK2, EIF2S1, EIF2S2, EIF2S3, EIF3B, EIF3C, EIF3D, EIF3E, EIF3F, EIF3I, EIF3L, EIF4A1, EIF4A3, EIF4ENIF1, EIF4G3, ELAVL1, EPHA2, ERLIN1, ERLIN2, ESYT2, ETF1, FADS2, FAM120A, FAM120C, FARSA, FARSB, FDPS, FLII, FLOT1, FNDC3B, FUBP3, FXR1, FXR2, G3BP1, G3BP2, GANAB, GART, GCN1, GFPT1, GLUD1, GNAI2, GNAI3, GNAS, HDLBP, HK1, HNRNPA3, HNRNPH2, HNRNPU, HNRNPUL1, HNRNPUL2, HSP90B1, HYOU1, IARS1, IGF2BP1, IGF2BP2, IGF2BP3, ILF2, ILF3, ILK, IMMT, IPO9, IQGAP1, IQGAP3, ITPR3, KARS1, KHDRBS1, KIFBP, KPNA1, LARS1, LRP1, LSM14B, MAP1B, MBNL1, MCM4, MCM5, MCM6, MCM7, MMP14, MOV10, MRPS22, MSH2, MTHFD1, MVP, MYH10, MYH9, MYLK, MYO1C, NARS1, NCEH1, NIFK, NNT, NOL6, NPEPPS, NSDHL, NUP155, NUP160, NUP205, NUP93, OBI1, PABPC1, PABPC4, PALLD, PCBP1, PDCD11, PDCD6IP, PDIA3, PFKL, PFKP, PGD, PHB1, PHGDH, PLOD2, PPA1, PPIA, PPP1CB, PPP1CC, PRDX6, PRKDC, PRKRA, PRMT1, PRPS1, PSMC3, PSMC5, PSMC6, PSMD2, PSMD3, PSMD6, PSMD7, PSPC1, PUM1, PYGB, R3HDM1, RAB11A, RAB13, RAB14, RAB21, RAB2A, RAB34, RAB35, RAB3B, RAB3GAP1, RAB5C, RAB6A, RAB7A, RALY, RAN, RAP1B, RBM14, RBMS1, RBMS2, RCC1, RECQL, RHOA, RHOC, RPL10, RPL10A, RPL18A, RPL23, RPL26, RPL3, RPL30, RPL5, RPL7A, RPN1, RPS11, RPS12, RPS13, RPS2, RPS20, RPS24, RPS3A, RPS4X, RPS5, RPS9, RRAS, RRBP1, RSL1D1, RUVBL2, SCD, SEC24C, SEC61A1, SFXN1, SFXN3, SLC16A3, SLC25A10, SLC25A11, SLC25A3, SLC2A1, SMC1A, SMC2, SMC3, SMC4, SND1, SNX17, SRP54, SRPK1, SRPRA, STAU1, STAU2, STRAP, STT3A, SUPT16H, TARBP2, TCP1, THBS1, TJP2, TM9SF3, TMEM165, TNRC6A, TNRC6B, TNS3, TPD52L2, TRAP1, TRIM25, TUBB, TUBB3, TUBB6, TUBG1, TWF1, UBA1, UBASH3B, UGDH, UPF1, UQCRC1, UQCRC2, USP10, VARS1, VASP, VDAC1, VDAC3, VPS35, VPS51, WASHC5, XRCC5, XRN1, YTHDF1, YTHDF2, YTHDF3

Column: 12860_2021_352_MOESM12_ESM.xlsx-Feuil1-Unnamed_2
Caption: short incubation times and thus higher temporal resolution of protein interaction. A virus expressing STAU2**5**  Additional file 12: Table S5. List of all biotinylated peptides in the TurboID assay. The TurboID assay was performed in standard conditions or in the presence of the CHK1 inhibitor PF47
Genes (873): AAK1, ABCE1, ABCF1, ABLIM3, ABR, ACACA, ACIN1, ACLY, ACTB, ACTBL2, ACTC1, ACTN1, ACTN4, ADAR, ADD1, ADD3, ADNP, AFDN, AGFG1, AGO1, AGO2, AGO3, AHCTF1, AHCYL1, AHNAK, AHNAK2, AKAP13, AKAP8, ALB, ALDH18A1, ALDOA, ANKHD1, ANKLE2, ANKRD17, ANLN, ANXA1, ANXA2, AP2A1, AP2A2, AP2B1, AP2M1, AP3B1, AP3D1, AP3S1, AP3S2, APOH, ARCN1, ARF1, ARF4, ARFGAP1, ARGLU1, ARHGAP29, ARHGAP35, ARL6IP4, ARPC5, ASAP1, ASCC2, ASCC3, ATAD3A, ATP1A1, ATP2A2, ATP5F1A, ATP5F1B, ATP5MK, ATXN1, ATXN2, ATXN2L, BCAP31, BCLAF1, BICC1, BICD2, BMP2K, BRCC3, BRD4, BRIP1, C1orf198, C1orf35, CALD1, CAP1, CAPRIN1, CAPZA1, CAPZB, CAV1, CBX3, CC2D1A, CCDC102A, CCDC9B, CCP110, CCT2, CCT3, CCT4, CCT8, CD2AP, CD44, CDC37, CDC73, CDIPT, CDK11A, CDK12, CDKN2AIP, CELF1, CEP170, CEP85, CFL1, CHAMP1, CHD4, CHEK2, CHERP, CHMP4B, CHMP5, CKAP4, CLCA1, CLINT1, CLTC, CNN2, CNOT1, CNOT10, CNOT12, CNOT2, CNOT3, COPA, COPB1, COPB2, COPG1, COPZ1, CORO1C, CORO7, CP, CPEB4, CPQ, CPSF6, CPSF7, CSDE1, CTNNA1, CTNNB1, CTNND1, CTSB, CTTN, CUL4B, CYFIP1, CYLD, DAB2, DBN1, DBNL, DCD, DCTN1, DDX1, DDX17, DDX18, DDX21, DDX23, DDX3X, DDX42, DDX46, DDX5, DDX6, DHCR7, DHX15, DHX29, DHX38, DHX57, DHX9, DIDO1, DKC1, DLG1, DNAJA1, DNMBP, DNTTIP2, DOCK7, DPYSL2, DPYSL3, DRG1, DSG1, DSG2, DSP, DVL3, DYNC1H1, DYNLL1, ECE1, EDC3, EEF1A1, EEF1D, EEF1G, EEF2, EFHD2, EFTUD2, EGFR, EHD1, EIF2A, EIF2AK2, EIF2S3, EIF3A, EIF3B, EIF3C, EIF3D, EIF3F, EIF3G, EIF3J, EIF4A1, EIF4B, EIF4E, EIF4ENIF1, EIF4G1, EIF4G2, EIF4G3, EIF4H, EIF5, EIF5A, EIF5B, ELAVL1, EMD, EMSY, ENAH, ENO1, EPB41L1, EPB41L2, EPB41L3, EPRS1, EPS15, EPS15L1, ERBIN, ERC1, ERH, ERLIN1, ERLIN2, ESYT1, ETF1, EVX2, EXOSC10, EZR, FAM120A, FAM120C, FAM168A, FAM193A, FAM50A, FASN, FAU, FBL, FERMT2, FGD4, FHL2, FHOD1, FIP1L1, FLG2, FLNA, FLNB, FLNC, FLOT1, FNDC3A, FNDC3B, FOSL1, FOSL2, FUBP1, FUBP3, FXR1, FXR2, G3BP1, G3BP2, G6PD, GAPDH, GC, GCC2, GCN1, GEMIN5, GIGYF1, GIGYF2, GNAI2, GOLGA4, GOLGA5, GOPC, GPATCH4, GSDME, GSK3A, GSK3B, GSPT1, GSPT2, GSTP1, GTF2A1, GTF2A2, GTF2F2, GTPBP4, H1-4, H1-5, H2AC7, H4C1, HCFC1, HDLBP, HELLS, HELZ, HMGA1, HMGB1, HMX3, HNRNPA0, HNRNPA1, HNRNPA2B1, HNRNPA3, HNRNPC, HNRNPD, HNRNPDL, HNRNPF, HNRNPH1, HNRNPH3, HNRNPK, HNRNPL, HNRNPM, HNRNPR, HNRNPU, HNRNPUL1, HP1BP3, HRNR, HSP90AA1, HSP90AB1, HSP90B1, HSPA1A, HSPA5, HSPA8, HSPA9, HSPD1, HSPH1, IARS1, IBTK, IFI16, IGBP1, IGF2BP3, IGF2R, IK, ILF2, ILF3, ILKAP, INCENP, INF2, IPO7, IQGAP1, IRF6, ITGB1, JPT2, JUNB, JUP, KANK2, KDELR1, KHDRBS1, KHSRP, KIAA1671, KIF22, KIF23, KIF4A, KPLCE, KPNA3, KPRP, KRT1, KRT10, KRT13, KRT14, KRT16, KRT17, KRT18, KRT2, KRT3, KRT5, KRT6A, KRT6C, KRT73, KRT77, KRT8, KRT80, KRT9, KTN1, LARP1, LARP4, LARP4B, LARS1, LASP1, LBR, LDHA, LDHB, LIMA1, LIMCH1, LIMD1, LMNA, LMO7, LPP, LRBA, LRRFIP1, LSM12, LSM14A, LSM14B, LUC7L, LUC7L2, LUZP1, LYPLA2, MACROH2A2, MAGED1, MAGED2, MAP1A, MAP1B, MAP4, MAP7D1, MARCKS, MARF1, MATR3, MAVS, MBNL1, MBNL2, MCCC1, MCM7, MCRIP2, MGAM2, MINK1, MKI67, MLH1, MOV10, MPRIP, MRE11, MRPS9, MT-ND5, MT1E, MTDH, MTHFD1, MTMR6, MTMR9, MYH10, MYH9, MYL12A, MYL6, MYLK, MYO1C, MYO1E, MYO6, MYOF, NACA, NAP1L4, NAT10, NAV1, NBAS, NCAPG, NCOA5, NCOR1, NCOR2, NELFE, NEXN, NF2, NIBAN2, NMT1, NOLC1, NONO, NOP2, NOP56, NOP58, NOSIP, NPM1, NR3C1, NRBF2, NSRP1, NUCLEOLIN, NUDC, NUDCD2, NUDT21, NUDT5, NUFIP2, NUMA1, NUP153, NUP205, NUP214, NUP50, NUP88, NUP98, NXF1, OCRL, OSBP, OTUD4, PABPC1, PABPC4, PAICS, PAK2, PAK4, PALLD, PARVA, PATL1, PAWR, PC, PCBP1, PCBP2, PCCA, PCCB, PCNP, PDAP1, PDLIM1, PDLIM5, PDLIM7, PEX14, PFDN2, PFKP, PFN1, PGAM5, PHB2, PHF21A, PHGDH, PHLDB1, PHOX2B, PICALM, PIK3C2A, PKM, PLAA, PLEC, PLEKHA5, PLIN3, PML, PMS1, POP4, PPIA, PPP1CA, PPP1CB, PPP1R10, PPP1R12A, PPP1R13L, PPP1R18, PPP1R9B, PPP4R3A, PRDX1, PRKDC, PRKRA, PRPF3, PRPF4, PRPF40A, PRPF8, PRR11, PRRC2A, PRRC2B, PRRC2C, PRSS1, PRSS2, PRSS3, PSMD3, PSME3, PSME3IP1, PTBP1, PTBP3, PTMA, PTPN1, PTPN11, PTPN12, PUM1, PUM2, PURB, PXN, PYGB, PYM1, R3HDM1, RAB11FIP5, RAB14, RAB1A, RAB21, RAB5A, RAB7A, RAB8A, RAB9B, RABGEF1, RACK1, RAI14, RALY, RAN, RANBP2, RANGAP1, RAPH1, RAVER1, RBM10, RBM12B, RBM14, RBM17, RBM25, RBM33, RBM39, RBMS1, RBMS2, RBMS3, RBMX, RC3H1, RC3H2, RECQL, REPS1, RHOA, RINT1, RNF121, RNF214, RNMT, RNPS1, RPA1, RPL10A, RPL10L, RPL11, RPL12, RPL13, RPL13A, RPL14, RPL15, RPL17, RPL18, RPL18A, RPL19, RPL21, RPL22, RPL23, RPL23A, RPL24, RPL26, RPL27, RPL27A, RPL28, RPL29, RPL3, RPL30, RPL31, RPL32, RPL34, RPL35, RPL35A, RPL36, RPL36A, RPL36AL, RPL4, RPL5, RPL6, RPL7, RPL7A, RPL8, RPL9, RPLP2, RPN1, RPS10, RPS11, RPS14, RPS15A, RPS16, RPS18, RPS2, RPS20, RPS23, RPS24, RPS25, RPS27, RPS27A, RPS3, RPS3A, RPS4X, RPS5, RPS6, RPS7, RPS8, RPS9, RPSA, RRBP1, RRM2, RSL1D1, RTCB, RTN4, RUVBL1, RUVBL2, S100A6, S100A8, SAFB, SAFB2, SART1, SART3, SCRIB, SCYL2, SEC16A, SEC22B, SEC23A, SEC23B, SEC23IP, SEC24B, SEC61A1, SEC61B, SECISBP2, SECISBP2L, SEMG1, SEMG2, SERBP1, SERPINB2, SERPINH1, SF1, SF3A1, SF3B1, SF3B2, SF3B3, SFPQ, SH2D4A, SH3BP4, SH3KBP1, SHROOM3, SIPA1L3, SLAIN2, SLC16A3, SLC1A5, SLC25A5, SLC25A6, SLC2A1, SLC3A2, SLK, SMARCA5, SMARCD2, SMC2, SMG7, SNCA, SND1, SNRNP200, SNRNP70, SNRPB, SNRPD1, SNRPD2, SNRPD3, SNW1, SNX1, SNX9, SON, SPAG9, SPART, SPATS2, SPATS2L, SPECC1, SPECC1L, SPRR1A, SPRR2A, SPTAN1, SPTBN1, SQSTM1, SRFBP1, SRP54, SRP68, SRP72, SRPRA, SRPRB, SRRM1, SRRM2, SRSF1, SRSF10, SRSF2, SRSF3, SRSF6, SRSF7, SRSF9, STAT2, STAU1, STAU2, STBD1, STIM1, STMN1, STRAP, STRBP, STT3A, SUB1, SUGP2, SUGT1, SWAP70, SYAP1, SYCP1, SYMPK, SYNCRIP, SYNJ2, SYNRG, SYTL4, TACC1, TACC2, TAF15, TAGLN, TAGLN2, TANC1, TANK, TARDBP, TBC1D5, TCF12, TCOF1, TCP1, TDRD3, TES, TGFB1I1, TGM2, THBS1, THNSL2, THRAP3, TJP1, TJP2, TKT, TLN1, TMEM131, TMF1, TMOD3, TMPO, TNIK, TNPO1, TNRC6A, TNRC6B, TNS3, TOP2A, TOP3B, TPM3, TPX2, TRA2A, TRA2B, TRIM22, TRIM25, TRIM28, TRIM56, TRIP4, TRIP6, TSLIG3A, TSPO, TUBA1A, TUBA1B, TUBA4A, TUBB, TUBB4A, TUBB4B, TUBB6, TUFM, TWF2, TXN, U2AF1, U2AF2, U2SURP, UBAP2, UBAP2L, UNC45A, UPF1, USP10, VAPA, VAPB, VARS1, VASP, VCL, VDAC1, VDAC2, VIM, VKORC1, VPS37A, WAPL, WASHC2A, WASHC5, WASL, WDFY1, WDR70, XAB2, XRCC5, XRCC6, XRN1, XRN2, YAP1, YBX1, YLPM1, YTHDC2, YTHDF1, YTHDF2, YTHDF3, YWHAE, YWHAG, YWHAQ, YWHAZ, ZC3H14, ZC3H4, ZC3H7A, ZC3HAV1, ZCCHC14, ZCCHC2, ZCCHC24, ZCCHC3, ZFP91, ZFR, ZNF148, ZNF384, ZNF598, ZNF638, ZRANB2, ZYX

Column: 12860_2021_352_MOESM15_ESM.xlsx-Feuil1-Supplementary_Table_S8
Caption: 57 of the previously identified proximity partners were absent or less abundant (Supp Table S**8**)  Additional file 15: Table S8. List of STAU2 interactors that are lost in PF47 conditions
Genes (74): AGO1, AGO2, AGO3, ANKHD1, ANKRD17, ASCC3, BICC1, CELF1, CEP85, CNOT1, CPEB4, DDX6, EIF2A, EIF2AK2, EIF4G3, FAM120A, FAM120C, FNDC3B, HDLBP, HELZ, HNRNPK, HNRNPM, HNRNPR, HSP90AA1, ILF3, KTN1, LARP1, LARP4, LARP4B, LSM14B, MAGED1, MOV10, MYH10, OTUD4, PABPC1, PABPC4, PCBP2, PIK3C2A, PRKRA, PRRC2B, PRSS2, PUM2, RBM39, RBMS2, RBMX, RC3H1, RC3H2, RNF214, RNPS1, SMG7, SND1, SRP54, SRP72, SRPRA, SRPRB, SRSF1, STAU1, STAU2, STRBP, SYNCRIP, TDRD3, TNRC6B, TOP3B, TRIM25, TRIP4, TUBA1A, TUBA1B, TUBB4A, XRN1, YTHDC2, YTHDF2, ZC3HAV1, ZFR, ZNF598

Column: 12860_2021_352_MOESM8_ESM.xlsx-Feuil1-Supplementary_Table_S1
Caption: wide approach that identifies proteins in close proximity to STAU2 (within a range of **1**)  Additional file 8: Table S1. List of all biotinylated proteins in the BioID2 assay
Genes (1454): AAK1, ABCA5, ABCD3, ABCE1, ABCF1, ABCF2, ABCF3, ACAD9, ACAT1, ACLY, ACOT7, ACOT9, ACSL3, ACSL4, ACTC1, ACTN1, ACTN4, ACTR1A, ACTR1B, ACTR2, ACTR3, ADAR, ADD1, ADD3, ADGRV1, ADRM1, ADSL, AFDN, AFG2A, AFG2B, AGK, AGO1, AGO2, AGO3, AHCTF1, AHCY, AHNAK, AHNAK2, AHSA1, AHSG, AIMP2, AKAP1, AKAP8, AKT2, ALDH18A1, ALDH1A3, ALG1, ALG5, ALMS1, ANKFY1, ANKHD1, ANKHD1-EIF4EBP3, ANKRD17, ANLN, ANO10, ANTXR2, ANXA2, ANXA5, ANXA6, ANXA7, AP1G1, AP1M1, AP2A1, AP2A2, AP2B1, AP2M1, AP2S1, AP3B1, AP3D1, AP3M1, AP3S1, APEX1, APOB, APOBEC3B, AQR, ARCN1, ARF1, ARF4, ARF6, ARFGAP1, ARFGAP2, ARFGAP3, ARHGAP10, ARHGAP29, ARHGEF2, ARL1, ARL2, ARL4C, ARL6IP5, ARL8B, ARPC1B, ARPC2, ARPC4, ASCC3, ASNS, ASPDH, ASPH, ATAD3A, ATAD3B, ATIC, ATL3, ATP13A1, ATP1A1, ATP2A2, ATP2B4, ATP5F1A, ATP5F1B, ATP5F1C, ATP5MG, ATP5MK, ATP5PB, ATXN10, ATXN2, ATXN2L, AUP1, AURKB, AVEN, BAG2, BCAS3, BCCIP, BCR, BICD2, BLVRA, BMS1, BOP1, BPTF, BRIX1, BRWD1, BUB3, BZW1, C10orf67, C11orf68, C1GALT1, C1QBP, C1orf35, CACYBP, CAD, CALD1, CALR, CAMK2D, CAMK4, CAMSAP1, CAND1, CANX, CAP1, CAPN2, CAPRIN1, CAPZA1, CAPZA2, CAPZB, CAST, CAV1, CBR1, CBX3, CC2D1A, CCAR1, CCAR2, CCDC47, CCDC71, CCDC9B, CCT2, CCT3, CCT4, CCT5, CCT6A, CCT7, CCT8, CD2AP, CDC37, CDC42, CDC73, CDIPT, CDK1, CDK11B, CDS2, CDV3, CEBPZ, CELF1, CEP170, CERKL, CERS2, CFAP410, CFAP47, CFL1, CHD4, CHMP4B, CHORDC1, CIAPIN1, CILK1, CIT, CKAP5, CKM, CLEC16A, CLIC1, CLIC4, CLINT1, CLN6, CLPB, CLPTM1, CLPTM1L, CLTC, CMPK1, CMTR1, CMYA5, CNIH4, CNN2, CNN3, CNOT1, CNOT10, CNOT11, CNOT12, CNP, COLGALT1, COPA, COPB1, COPB2, COPE, COPG1, COPG2, COPZ1, CORO1B, CORO1C, CORO2B, COTL1, COX20, CPEB4, CPNE1, CPNE3, CPSF2, CPSF6, CPSF7, CPT1A, CS, CSDE1, CSE1L, CSK, CSNK1A1, CSNK2A2, CSNK2A3, CSNK2B, CTBP2, CTNNB1, CTNND1, CTPS1, CTR9, CTSB, CTSC, CTSD, CTTN, CUL1, CUL4B, CYFIP1, CYP51A1, DAB2, DAD1, DARS1, DAZAP1, DBN1, DBNL, DCP1A, DCPH1, DCTN1, DCXR, DDOST, DDX1, DDX17, DDX18, DDX19B, DDX21, DDX23, DDX24, DDX27, DDX31, DDX39A, DDX39B, DDX3X, DDX42, DDX46, DDX47, DDX5, DDX50, DDX52, DDX54, DDX56, DDX6, DECR1, DERL1, DERL2, DGKA, DHCR24, DHCR7, DHFR, DHFR2, DHRS7B, DHX15, DHX16, DHX29, DHX30, DHX37, DHX38, DHX57, DHX9, DIAPH1, DICER1, DIMT1, DIS3, DLAT, DLD, DNAJA1, DNAJA2, DNAJA3, DNAJB1, DNAJC10, DNAJC11, DNAJC13, DNM1L, DNM2, DNMBP, DNMT1, DNTTIP2, DOCK10, DOLK, DPM1, DPY19L1, DPYSL2, DPYSL3, DRG1, DRG2, DST, DSTN, DUT, DVL2, DVL3, DYNC1H1, DYNC1I2, DYNC1LI2, DYNLL1, DYNLT1, DYSF, EBNA1BP2, EBP, ECI2, ECPAS, EDC4, EEF1B2, EEF1D, EEF1E1, EEF1G, EEF2, EFHD2, EFL1, EGFR, EGLN1, EHBP1, EHD1, EHD2, EHD4, EIF2A, EIF2AK2, EIF2B1, EIF2B4, EIF2D, EIF2S1, EIF2S2, EIF2S3, EIF3A, EIF3B, EIF3C, EIF3D, EIF3E, EIF3F, EIF3G, EIF3H, EIF3I, EIF3L, EIF3M, EIF4A1, EIF4A2, EIF4A3, EIF4B, EIF4E, EIF4ENIF1, EIF4G1, EIF4G2, EIF4G3, EIF4H, EIF5, EIF5A, EIF5B, ELAVL1, ELMOD2, ELOVL1, ELP1, ELP4, EMC1, EMD, ENO1, EPB41L2, EPB41L3, EPG5, EPHA2, EPRS1, ERAP1, ERCC6L, ERGIC2, ERLIN1, ERLIN2, ERP29, ESYT1, ESYT2, ETF1, EXOC4, EXOSC10, EXOSC9, EZR, FADS1, FADS2, FAF2, FAM114A1, FAM120A, FAM120B, FAM120C, FAM193A, FANCI, FARSA, FARSB, FASN, FASTK, FASTKD4, FBL, FDPS, FH, FHOD1, FKBP3, FLII, FLNA, FLNB, FLNC, FLOT1, FLOT2, FMR1, FNDC3B, FOCAD, FRMD6, FRYL, FSCN1, FSIP2, FTSJ3, FUBP3, FXR1, FXR2, FYTTD1, G3BP1, G3BP2, G6PD, GAK, GANAB, GARRE1, GART, GBE1, GBF1, GCLM, GCN1, GDI2, GEMIN5, GFPT1, GIGYF2, GIT1, GIT2, GLS, GLUD1, GLYR1, GMPS, GNA11, GNAI2, GNAI3, GNAS, GNB2, GNL1, GNL2, GNL3, GPAT3, GPHRA, GRSF1, GRWD1, GSK3A, GSK3B, GSPT1, GSTP1, GTF2H4, GTF3C3, GTPBP1, GTPBP4, GYS1, H2BC3, HACD3, HACL2, HADH, HADHB, HARS1, HAUS6, HBS1L, HCFC1, HDAC1, HDAC2, HDLBP, HEATR1, HEATR9, HIC2, HIGD1A, HINT1, HK1, HK2, HLA-A, HLTF, HM13, HMCN1, HMX3, HNRNPA0, HNRNPA1, HNRNPA2B1, HNRNPA3, HNRNPAB, HNRNPC, HNRNPDL, HNRNPF, HNRNPH1, HNRNPH2, HNRNPH3, HNRNPK, HNRNPL, HNRNPLL, HNRNPM, HNRNPR, HNRNPU, HNRNPUL1, HNRNPUL2, HP1BP3, HPF1, HSD17B10, HSD17B12, HSD17B4, HSDL2, HSP90AA1, HSP90AB1, HSP90B1, HSPA1A, HSPA5, HSPA8, HSPB1, HSPD1, HSPE1, HSPH1, HUWE1, HYOU1, IARS1, IARS2, IBTK, ICMT, IDH1, IDH2, IDH3B, IFI16, IFT74, IGF2BP1, IGF2BP2, IGF2BP3, IGF2R, IKBKB, ILF2, ILF3, ILK, IMMT, IMPDH2, INF2, INPP1, INTS11, INTS12, IPO11, IPO5, IPO7, IPO8, IPO9, IQGAP1, IQGAP3, IRAK1, IST1, ITM2B, ITPA, ITPR3, ITPRID2, JAK1, JPT2, KANK2, KARS1, KCNN4, KDELR1, KDELR2, KHDRBS1, KHSRP, KIF11, KIF13A, KIF14, KIF1B, KIF23, KIF2A, KIF4A, KIF5B, KIFBP, KNOP1, KNTC1, KPNA1, KPNA2, KPNA3, KPNA4, KPNB1, KRI1, KRT18, KRTCAP2, KTN1, LARP1, LARP1B, LARP4, LARP4B, LARS1, LASP1, LBR, LDHA, LIG3, LMAN1, LMF2, LMNA, LMO7, LONP1, LOX, LPCAT1, LPCAT2, LPGAT1, LRBA, LRP1, LRPPRC, LRRC40, LRRC59, LRRFIP1, LSM12, LSM14A, LSM14B, LUZP1, LYAR, MAB21L2, MACF1, MACO1, MACROH2A1, MAGED1, MAGED2, MAGT1, MAIP1, MAK16, MAP1B, MAP2, MAP2K2, MAP2K3, MAP3K20, MAP3K7, MAP4, MAP4K2, MAP4K4, MAP4K5, MARF1, MAT2A, MATR3, MBNL1, MBOAT7, MCM2, MCM3, MCM4, MCM5, MCM6, MCM7, MCMBP, MCU, MEAK7, MEST, METAP1, MGAT1, MGST1, MGST3, MKI67, MLF2, MLH3, MMP14, MMS19, MOV10, MPDU1, MPHOSPH8, MRE11, MRPL16, MRPL19, MRPL22, MRPL24, MRPL3, MRPL39, MRPL45, MRPL47, MRPL53, MRPS17, MRPS2, MRPS22, MRPS27, MRPS30, MRPS5, MRTO4, MSH2, MSH3, MSH6, MSN, MT-CO2, MT-ND2, MT-ND5, MT1G, MTA2, MTAP, MTCH1, MTCH2, MTDH, MTHFD1, MTHFD1L, MTREX, MUC3A, MVP, MYBBP1A, MYH1, MYH10, MYH9, MYL1, MYL11, MYL12A, MYL6, MYLK, MYO10, MYO18A, MYO1B, MYO1C, MYO1E, MYO5A, MYO6, MYO9B, MYOF, NAA10, NAA15, NAA50, NACA, NAMPT, NAP1L1, NAP1L4, NARS1, NAT10, NAV1, NBPF26, NCAPD2, NCAPG, NCAPH, NCEH1, NCKAP1, NCLN, NDEL1, NDUFA10, NDUFA9, NECAP2, NEDD1, NEDD8, NEMF, NF2, NFX1, NGDN, NIBAN2, NIFK, NKRF, NMT1, NNT, NOC2L, NOC3L, NOL11, NOL6, NOL8, NOL9, NOM1, NONO, NOP2, NOP56, NOP58, NPEPPS, NPM1, NPM3, NR2F2, NRAS, NRP1, NSA2, NSD2, NSDHL, NSF, NSFL1C, NSUN2, NT5C2, NT5DC2, NUDC, NUFIP2, NUMA1, NUP107, NUP133, NUP153, NUP155, NUP160, NUP188, NUP205, NUP214, NUP85, NUP93, NXF1, OBI1, OBSL1, OGDH, OLA1, OSBPL11, OSBPL8, OSTC, OTUB1, OTUD4, OXSR1, P3H1, P4HA1, PA2G4, PABPC1, PABPC4, PAICS, PALLD, PAPSS1, PAPSS2, PARP1, PARVA, PATL1, PAWR, PCBP1, PCBP2, PCID2, PCMT1, PCNA, PCNP, PDAP1, PDCD11, PDCD6IP, PDE6C, PDHA1, PDHB, PDIA3, PDIA6, PDLIM1, PDLIM5, PDLIM7, PDP1, PDS5B, PELO, PES1, PFKL, PFKP, PGAM1, PGAM5, PGD, PGK1, PHB1, PHB2, PHF6, PHGDH, PHLDB1, PICALM, PIGK, PIGT, PIGU, PIK3R4, PKD1, PKM, PKN2, PKP2, PLAT, PLCB3, PLEC, PLEKHA5, PLIN3, PLK1, PLOD1, PLOD2, PLS3, PMPCA, PMPCB, PNKP, POLA1, POLD1, PPA1, PPAN, PPAN-P2RY11, PPIA, PPIG, PPM1A, PPM1B, PPP1CA, PPP1CB, PPP1CC, PPP1R12A, PPP2R1A, PPP2R2A, PPP4R1, PRC1, PRDX2, PRDX3, PRDX5, PRDX6, PRKACA, PRKAG1, PRKAR2A, PRKCA, PRKCI, PRKD1, PRKDC, PRKRA, PRMT1, PRMT7, PRORP, PRP4K, PRPF31, PRPF38A, PRPF4, PRPF6, PRPF8, PRPS1, PRRC2A, PRRC2B, PRRC2C, PRSS23, PRXL2A, PSMC1, PSMC2, PSMC3, PSMC4, PSMC5, PSMC6, PSMD1, PSMD11, PSMD12, PSMD13, PSMD14, PSMD2, PSMD3, PSMD4, PSMD6, PSMD7, PSMD8, PSME1, PSPC1, PTBP1, PTDSS1, PTGES3, PTK2, PTPN1, PTPN14, PTPN2, PTPN23, PTRH2, PUF60, PUM1, PUM3, PURA, PURB, PXN, PYGB, PYHIN1, PYM1, R3HDM1, RAB10, RAB11A, RAB13, RAB14, RAB1A, RAB1B, RAB21, RAB27B, RAB29, RAB2A, RAB32, RAB34, RAB35, RAB3B, RAB3GAP1, RAB3GAP2, RAB5C, RAB6A, RAB7A, RAB8A, RAB9A, RAB9B, RABL3, RABL6, RACGAP1, RACK1, RAD21, RAD50, RALB, RALY, RAN, RANBP2, RANBP3, RANBP6, RANGAP1, RAP1B, RAP2B, RAPH1, RARS1, RASA3, RASAL2, RAVER1, RB1, RBBP7, RBFOX2, RBM12, RBM14, RBM15, RBM27, RBM34, RBM4, RBMS1, RBMS2, RBSN, RC3H1, RC3H2, RCC1, RDH11, RDH14, RECQL, RER1, RFC1, RFC3, RFC5, RHEB, RHOA, RHOC, RHOG, RHOT2, RIC8A, RICTOR, RNF10, RNH1, RPA1, RPA2, RPAP3, RPF2, RPL10, RPL10A, RPL11, RPL13A, RPL15, RPL18A, RPL21, RPL22L1, RPL23, RPL26, RPL27, RPL27A, RPL3, RPL30, RPL32, RPL35A, RPL38, RPL4, RPL5, RPL6, RPL7A, RPL7L1, RPL8, RPL9, RPLP0, RPLP1, RPLP2, RPN1, RPN2, RPP30, RPS10-NUDT3, RPS11, RPS12, RPS13, RPS14, RPS15A, RPS16, RPS17, RPS18, RPS2, RPS20, RPS23, RPS24, RPS25, RPS27, RPS28, RPS3, RPS3A, RPS4X, RPS5, RPS7, RPS8, RPS9, RPTOR, RRAGA, RRAS, RRAS2, RRBP1, RRM1, RRP1, RRP12, RRP1B, RRP8, RRS1, RSL1D1, RSL24D1, RTCB, RTN4, RTRAF, RUVBL1, RUVBL2, SAMM50, SAP18, SAR1A, SART1, SART3, SBDS, SCAF4, SCCPDH, SCD, SCFD1, SCLT1, SDCBP, SDR39U1, SEC11A, SEC13, SEC22B, SEC23A, SEC23IP, SEC24C, SEC31A, SEC61A1, SEC61B, SEC63, SECISBP2, SENP3, SEPTIN6, SERBP1, SERPINH1, SF3A2, SF3B1, SF3B2, SF3B3, SF3B4, SFPQ, SFXN1, SFXN3, SH3BP4, SH3GL1, SHB, SHCBP1, SIPA1L3, SKIC2, SLC16A1, SLC16A2, SLC16A3, SLC1A5, SLC20A1, SLC25A1, SLC25A10, SLC25A11, SLC25A12, SLC25A13, SLC25A27, SLC25A3, SLC25A5, SLC25A6, SLC27A4, SLC2A1, SLC30A7, SLC35B2, SLC38A2, SLC39A14, SLC39A7, SLC3A2, SLC75A1, SLC7A5, SLCO4C1, SLFN5, SLK, SMARCA4, SMARCA5, SMARCAD1, SMARCD2, SMC1A, SMC2, SMC3, SMC4, SMCHD1, SMG6, SMG7, SMG9, SMTN, SNCAIP, SND1, SNRNP200, SNRPD1, SNRPD3, SNRPE, SNRPG, SNRPN, SNTB2, SNU13, SNX17, SNX9, SOAT1, SON, SPART, SPATS2, SPATS2L, SPCS2, SPCS3, SPNS1, SPTAN1, SPTBN1, SPTLC1, SQSTM1, SRM, SRP14, SRP54, SRP68, SRP72, SRP9, SRPK1, SRPRA, SRPRB, SRSF11, SRSF12, SSR3, SSR4, SSRP1, STAT1, STAT2, STAU1, STAU2, STIM1, STIP1, STK17A, STK38, STMN1, STOML2, STRAP, STT3A, STT3B, STXBP1, SUCLG1, SUGP2, SUGT1, SUPT16H, SUPT5H, SURF4, SURF6, SV2A, SWAP70, SYNCRIP, SYNJ2, TAGLN, TAGLN2, TALDO1, TANC1, TAOK3, TARBP2, TARDBP, TARS1, TBC1D15, TBC1D2, TBC1D5, TBC1D9B, TBCB, TBCE, TBL2, TBPL1, TCF25, TCOF1, TCP1, TDRD3, TECR, TEX10, TFRC, TGM3, THBS1, THOC2, TIMM23B, TIMM44, TIMM50, TIPRL, TJP1, TJP2, TLN1, TM9SF3, TMED10, TMEM147, TMEM165, TMEM263, TMEM33, TMPO, TMPRSS13, TMTC3, TNPO1, TNPO3, TNRC6A, TNRC6B, TNS3, TOE1, TOMM40, TOP2A, TOP2B, TOP3B, TOR1A, TOR1AIP2, TPD52L2, TPI1, TPT1, TRA2A, TRA2B, TRAP1, TRIM21, TRIM25, TRIM37, TRIM56, TRIOBP, TRIP12, TRIP13, TRIR, TSFM, TSLIG3A, TTC12, TTI1, TTLL12, TUBA1B, TUBA1C, TUBB, TUBB2A, TUBB3, TUBB4B, TUBB6, TUBG1, TUBGCP2, TUBGCP3, TUFM, TUT7, TWF1, TWF2, TXLNA, TXLNG, TXN, TYMS, U2AF2, UBA1, UBAP2, UBAP2L, UBASH3B, UBE2D2, UBE2E1, UBE2L5, UBE2M, UBE2NL, UBE3C, UBR4, UFL1, UGCG, UGDH, UGGT1, UHRF1, UNC45A, UPF1, UPF2, UQCR10, UQCRC1, UQCRC2, URB1, USO1, USP10, USP14, USP36, USP7, USP9X, UTP14A, UTP15, UTP18, UTP20, UTP3, UTP4, UTP6, VAPA, VAPB, VARS1, VASP, VBP1, VCL, VDAC1, VDAC2, VDAC3, VIRMA, VKORC1, VPS13C, VPS16, VPS26A, VPS26C, VPS29, VPS35, VPS51, VRK1, WAPL, WARS1, WASHC2C, WASHC4, WASHC5, WDR1, WDR18, WDR3, WDR33, WDR36, WDR43, WDR46, WDR6, WDR75, WIPI2, XPNPEP1, XPO1, XPOT, XRCC5, XRCC6, XRN1, XRN2, YARS1, YIPF5, YTHDF1, YTHDF2, YTHDF3, YWHAQ, YWHAZ, ZC3H7A, ZC3HAV1, ZFR, ZMPSTE24, ZNF598, ZNF622, ZWILCH, ZYX

Column: 12860_2021_352_MOESM13_ESM.xlsx-Feuil1-Supplementary_Table_S6
Caption: in proximity to STAU2 during the first 4 h following inhibition of CHK1 by PF4**7**  Additional file 13: Table S6. List of STAU2 interactors in the TurboID assay with an interaction probability score of 0.7 or better, using the SAINT and CRAPome softwares
Genes (90): ADAR, AGO1, AGO2, AGO3, ANKHD1, ASCC3, ATXN2, BICC1, CAPRIN1, CCDC9B, CELF1, CEP85, CNOT1, CPEB4, DDX6, EIF2A, EIF2AK2, EIF4ENIF1, EIF4G3, FAM120A, FAM120C, FNDC3B, FUBP1, FUBP3, FXR1, G3BP2, HELZ, HNRNPH3, IGF2BP3, ILF2, ILF3, KRT77, LARP4, LARP4B, LSM14B, MAGED1, MOV10, MYH10, OTUD4, PABPC1, PABPC4, PATL1, PIK3C2A, PRKRA, PRRC2A, PRRC2B, PRSS2, PTBP3, PUM1, PUM2, R3HDM1, RBM14, RBM39, RBMS1, RBMS2, RC3H1, RC3H2, RNF214, RPL26, RPL36A, RPS24, RRBP1, SECISBP2L, SMG7, SPATS2, SPATS2L, SRP72, SRPRA, SRPRB, SRSF1, STAU1, STAU2, STRBP, TARDBP, TDRD3, TMEM131, TNRC6A, TNRC6B, TOP3B, TRIM25, TRIP4, UBAP2, UPF1, XRN1, YBX1, YTHDC2, YTHDF1, YTHDF2, YTHDF3, ZNF598

Column: 12860_2021_352_MOESM13_ESM.xlsx-Feuil1-Unnamed_1
Genes (89): ADAR, AGO1, AGO2, AGO3, ANKHD1, ASCC3, ATXN2, BICC1, CAPRIN1, CCDC9B, CELF1, CEP85, CNOT1, CPEB4, DDX6, EIF2A, EIF2AK2, EIF4ENIF1, EIF4G3, FAM120A, FAM120C, FNDC3B, FUBP1, FUBP3, FXR1, G3BP2, HELZ, HNRNPH3, IGF2BP3, ILF2, ILF3, KRT77, LARP4, LARP4B, LSM14B, MAGED1, MOV10, MYH10, OTUD4, PABPC1, PABPC4, PATL1, PIK3C2A, PRKRA, PRRC2A, PRRC2B, PRSS2, PTBP3, PUM1, PUM2, R3HDM1, RBM39, RBMS1, RBMS2, RC3H1, RC3H2, RNF214, RPL26, RPL36A, RPS24, RRBP1, SECISBP2L, SMG7, SPATS2, SPATS2L, SRP72, SRPRA, SRPRB, SRSF1, STAU1, STAU2, STRBP, TARDBP, TDRD3, TMEM131, TNRC6A, TNRC6B, TOP3B, TRIM25, TRIP4, UBAP2, UPF1, XRN1, YBX1, YTHDC2, YTHDF1, YTHDF2, YTHDF3, ZNF598
